Paper: PMC11765240
Gene lists read by software from the paper's tables and supplementary files (Rummagene). Names were converted to human gene symbols, whatever the organism studied; row order is not kept.

Column: ijms-26-00462.nxml-Table_2-Receptor
Genes (9): ATP6AP2, S1PR1, NPY1R, IL6R, MPL, AGTR1, PDGFRB, KDR, NR3C2
